Paper: PMC11589615
Gene lists read by software from the paper's tables and supplementary files (Rummagene). Names were converted to human gene symbols, whatever the organism studied; row order is not kept.

Column: 41467_2024_Article_53223.nxml-Table_1-Gene
Genes (11): BRAF CASP8 CIC ERBB2 GRIN2A JAK1 KEAP1 KMT2D NOTCH2 PIK3CA TP53
